Paper: PMC10687026
Source: Rummagene, which extracts columns of genes from supplementary tables. Genes are given as human symbols even where the study used another organism, and not in the table's order.

Column: 41598_2023_48361_MOESM2_ESM.xlsx-upregulation-GeneSymbol
Caption: the average and standard deviation for each gene, can be found in Supplementary Table **5**  Supplementary Table 5
Genes (861): KAT6A ITGA2 EIF2S1 PTPRJ A3GALT2 MTMR14 USP37 ACOT6 PPTC7 TREM1 ARID3B MYC PKM PRKCH ASPNAT RELA HEMK1 IQGAP2 ACAD10 NR2C2 LRRC8C IGFBP7 SRPK1 SCN5A DPYSL2 NFKB2 RXFP3 LMTK1 NEK8 GTF2H4 P2RX2 NT5C1A PDX1 SLC12A3 KMT2B CEBPG ZBTB33 PTP4A2 ADAMTS15 RAB6C TFEB TUBA8 TRIM64C RAN NT5C1B ZNF267 ABCB1 PIK3C3 DNAJC18 UBTF ABHD17B FTSJ3 RAI1 PRIM1 MEF2C CDK12 CAMK1G AHSA1 BHLHE23 MAP2K3 SNRK PPP2R1A SNAPC5 NUDT12 TRPC7 MME ADAMTS13 DAPK3 NRP2 ATP5MC2 ZEB2 ITGA9 UROC1 BCAT1 MAPK4 CPZ PGAM4 DCAKD ANAPC2 TUFM SQLE PTPRB ATP13A3 INSM1 ACMSD DUOX2 PPP1R3D ALG1 POLE PFKFB4 BAG3 SPO11 TJP2 TRIM55 APTX DUSP19 CASZ1 CLCN3 NPR2 LTA4H FDX1 KCNA2 ZNF76 B4GALT1 AK1 TPCN1 AMFR PDP1 COX6B1 ST8SIA1 NTRK3 PTGES3 CHPF SCX SCD5 VAX2 SHB TTYH3 BBOX1 NPFFR2 PPM1K SMYD2 SLC7A6 PTPN14 IP6K1 NT5M LRRC55 SMPD3 APEX2 NT5C UVRAG PPCDC FCER1A MAST4 HCFC1 ATP23 LYZL1 SLC25A19 SPPL2B HRAS RBM39 SPHK1 PTPN6 ORAI1 DDX23 ZFP36L1 TOX2 TFEC RNPEP PTPN12 EPHB1 PTPN18 BSX FES FGF3 AAK1 OTUD7B LPAR6 FBXO4 CTSW L3MBTL2 PHF13 PRCP VDAC3 PPP3R1 APOBEC3G QTGAL RNF180 INPP4B OBSCN HCLS1 AQP2 TPCN2 CTDSP1 RREB1 RAB5A DGKG KIF2C PAX1 PKD2 LMTK2 RRM1 PTPN23 PMS2 PPP1R7 ANAPC4 TOPBP1 CHST8 DIDO1 TSSK6 GRIK4 PDHX ALX1 TTBK2 UBE2M PPP3CA TARS1 PACSIN3 SLC41A2 ABCA7 SNW1 LMO2 ENPP7 USPL1 LCK STYX FBXW7 SLC22A25 DDX25 CES5A IRX3 CRTC1 KLF3 MRC1 SUMO1 ZNF674 MMP2 STKLD1 SERPINB9 ART5 PCGF3 FYCO1 PASK EREG ST13 MAP4K1 NAA20 CNTNAP2 CCNA2 FIGLA FGF11 PTRH1 TRIM3 STAR FRK FYN LDHD GJB7 ASIC5 FBXO21 PLPP1 BLZF1 OTUB2 VDAC1 DLG1 CISH TRIM52 RB1 TUBB2A CNGA4 LIFR KMT5A F8 CCL14 ACHE PIM2 RFC1 PPM1D MTMR6 KCNJ12 MST1 PRODH LBP TGM6 KCNJ3 NRG1 MAP4K4 HINFP KLK13 ATP6V0E1 SLC16A3 KIF4A ARHGAP5 PGD ALPG GLP2R PPFIA3 CPB1 RASA3 ZNF512B FOLR1 PSMB6 MYL3 CES3 RAB9B RASL12 ANO6 CARM1 B4GALT5 MMUT SLC2A3 DHTKD1 FOXB2 H2AX GDF5 MINPP1 TRPV1 WDR31 MAFG KRABD4 AFG3L2 DPP8 SPPL2C POLE2 UBL5 LRRIQ4 IL3 RCOR1 MAP4K3 IDS HERC2 KCNA7 TTF2 PHYH MARK2 DDX19A PLA2G2D GABRB3 RSF1 GJA5 CAPN13 KDM4A DTX3 CACNA1S DUSP3 TULP2 KIT PPP1R16B PHF19 CDC5L NUP214 PLPP2 EHD4 UBE2E1 PPP2R2D CDC42 KCNA5 LIMK2 MORC1 PPP2R2B AASDHPPT OTX1 FBXL2 NFRKB CYP24A1 KCNK6 CIAO1 MEST DGKE TULP4 OTUD1 PROS1 PRKCQ LTF PFKFB2 PIEZO2 MARK4 FOXD1 LPXN SLC25A18 NEK1 PSMC5 ATP5MC3 NDUFB4 BLK ATP13A1 SLC5A4 RNF146 SSBP3 ANO5 ETV4 SPPL3 GABRR1 PNLIPRP1 SENP3 RALA SYNJ1 SCNN1A TAOK3 PAPPA2 CHD8 KCNK18 PSMB4 RNF217 FKBP2 PARK7 ACP1 KCNJ1 PTS HNF1A FAS DNM3 MIXL1 HSD17B10 HOXD4 HCN2 HOXA2 PELI2 LYN FABP6 CDK3 P2RX4 MAP3K19 PFKM HOXC13 CPNE7 VWF NEURL3 NCS1 ABHD17A LMO1 GABRA1 MAST2 KARS1 ADGRB1 DLG5 ADPRS PP2D1 MCM7 PPIP5K2 GCH1 SPHK2 APOA4 ETF1 CELA3A DLG3 PICK1 HIBCH HLA-DRA KMT2C POLQ DUSP2 NRBP1 DAPK1 ADAM28 XDH IL2RG AMZ2 RARB PDP2 NFKBIB KCNA1 DUSP10 ASB1 FDFT1 ALOX12 UGT2B28 CREB3L2 ATP2B4 PCCB ADAM18 TUBGCP2 ACKR1 SULT1C4 DNAH5 GLI2 NDUFS7 TRIO MC5R CERKL SCYL3 DDB1 TTK SREBF1 PTPRU PIGB CES2 ASH2L ADAMTS9 NR1D1 RBM14 IMPA1 BPNT1 CHML GJA4 GRK7 HELZ2 GRIN3A NAA50 FXYD4 BRPF3 SET TLE4 KLF7 SAT1 FARS2 STK32C VKORC1 AK2 MBD4 HMOX2 PON1 DHDDS CARD8 UXS1 LIPT1 LRR1 PDGFRL RNF145 KCNB2 SLC52A1 RAB20 DCLK3 DCK SLC7A11 WNK3 RFC5 GYS1 FASTKD2 ZKSCAN5 PMVK CILP GAS6 PPP1R15B G6PC2 SP2 SEC11C CDC25A DMRTC2 CNOT2 AHCYL2 RARA SLC16A10 CAMK4 SSH1 PHEX FASTKD5 UHMK1 KLF16 GTPBP2 DYNLRB1 FZD3 BUD31 F10 SLC4A1 UGT1A4 ALPK1 AGT KLF12 HSPA8 TUBG1 BCL2L14 CLDN4 NME8 STX2 LSR CHUK GUCY1A1 HMGCR GLRX BMP2K TLK1 CDKN3 PSEN2 FHL5 SBK3 NDUFB10 PCK1 GSC2 CPN1 TAF9B SP9 PPP5C ACLY TRIM43B FUT7 GOT1L1 HMGCLL1 VGF TDG PTPRC ZNF224 TRPM6 B4GALT4 BLVRB SLCO2B1 KCNT2 OVCA2 IL5RA ADCK5 GABRG2 OVOL1 PLPP3 PPP1CC PRKAG1 NUDT3 IFNGR2 RRM2 PSMC1 DMRTA2 NRK PRDX4 RAF1 TMEM37 GRHL1 DUSP8 RHOQ ACVR1B IRF5 CYP2A7 AMDHD1 HS3ST3A1 NDUFB7 TRPC5 LRPAP1 KLF4 ASAH1 SMAD1 RAB3GAP2 PURA RFK PIP4K2A ERAP2 UBLCP1 ENTPD6 PKD1L1 PPP1R1C HYAL2 GTF2F2 CEBPB GPR137B MRAS AADAC NUTF2 BCL2L11 ZNF45 DNASE2 RGS19 UQCRC1 CHRNA7 GALNT8 KSR1 PHKG1 NEDD4 RLBP1 NEK9 EXTL2 PAIP2 HDHD3 PRDM12 SUCLA2 KCNJ10 PKIA TRPV3 CHM USP10 ADCK2 PLA2G1B TNIK B4GALNT2 SLC12A2 KIF20B EGLN1 CYP4A11 MARK1 AQP5 MYO3A GPR146 ARIH2 ADAM32 DNPEP TEAD4 VIPR1 TXN HYOU1 HAND2 PPM1G SLC9A5 KCNT1 LIPF HIC2 SLC2A4RG CCND1 MINK1 DR1 SCNN1D CLIC2 PRKG1 STK17B ANGPTL2 TRHR APOH TRPM7 SLCO4C1 ANO9 BCO1 MEIS1 DLX2 GSPT1 MERTK PTPRA SNX9 ART4 RNF31 SLC5A6 AK8 NRL MATK ABCD4 PPWD1 SETD7 RBP1 KCNH7 CDC42BPG ADI1 MIOX ASL OXSR1 PIGU KCNV1 THTPA GAA NDP SIX1 ECHDC3 HS6ST2 ABCG1 ZNF449 EZH2 MKNK2 AQP9 ERAP1 TBCK MTMR3 ECM1 B4GALT3 SUB1 PAK5 RNF41 C2 PCDH15 ALDH16A1 PRKAA2 TRIM40 HBE1 PTPRM MEF2D DDX6 DDX28 PNKP IMPA2 PDE8A KCNS3 MAD2L1 BMP1 SPDEF PIK3R6 PIK3R3 KCNA6 SPTBN1 DAGLB FGFR4 AGBL1 SGK3 RDH5 RSAD2 NLRP3 TSG101 MET CENPE GBA2 C1RL CDC6 PEAK1 FSHR HADHB HOXB5 MYBL2 INPP5E NEDD8 HMGA1 TFRC PHF11 EFTUD2 MARCHF6 FKBP1A EIF1 RDH13 ALG10 P2RX5 FUT5 ACP6 FTSJ1 CHD5 ZNF345 DLG4 PM20D2 PTPN11 FH DDX55 INPP5B PAK6 KCNH8 EPHA2 AKT3 HPRT1 USP12 KDR EFNB1 RFNG PCYT2 MYLK4 HSPB8 SMAD4 SLAMF1 MAPKAPK2 PPP1CB ZNF35 ANKRD49 NFIA HK2 CHPT1 RAC3 TWF1 TFE3 DUSP14 ZKSCAN7 ILKAP AK3 CKM LIMK1 HOXD3 ID4 ID3 CYP4X1 SCRN2 ZMPSTE24 ADAMTS18 GNE FBXO36 RNF19B PPT2 SLC30A4 PFKFB1 RNF207 CDK1 MAOB TIPARP RAB27B PTPN9 EPHB3 IKZF4 PORCN BCL3 CALM3 USP9X EIF4G2 KIF11 PLPP7 PRPF18 ADSS2 F2RL3 UBA7 PPP1R3C SUFU KLK5 HIVEP2 TSSK1B NDUFV1 CDKL2 HOXB13

Column: 41598_2023_48361_MOESM2_ESM.xlsx-downregulation-GeneSymbol
Caption: the average and standard deviation for each gene, can be found in Supplementary Table **5**  Supplementary Table 5
Genes (358): TRIM46 USP3 NPY5R CELSR1 CCR5 S1PR5 CNGA1 TRIM41 CXCR2 USP38 HTR5A VN1R1 MARCHF2 TNFAIP3 SMUG1 CXCR1 PKN1 GPR19 GALR1 GPR139 CUL4A MAP2K7 ADRB3 PHF23 GPR26 NADK ECSIT ADAM7 QRFPR SIX3 ZNF214 CHD4 ADRA1B TRIM58 GPR4 NMUR1 BRCC3 REN MC2R MTM1 STK31 PRSS27 TBXA2R GRM6 HDAC6 SLC26A3 SHPK EFNA5 RORA AVPR1A PKN2 PSPH GPR174 TAF6L NUDT14 GPR101 PEX12 MAS1 YBX1 PTPRD CCKAR CACNA1H PTPA OMG FPR1 CKMT1B GJD4 HTR1B HTR1D MCOLN1 CACNG7 PTGDR2 BAHD1 MYCBP2 GRPR JPH2 CYBB PADI1 TAAR1 FZD5 FFAR2 MYB FZD10 CHRNB4 DRD1 GPR132 PKMYT1 GPR179 ADORA3 ADGRE5 MRGPRD PCGF2 UBE2F P2RY4 ALPL EYA4 RNF175 MAP3K4 RBCK1 TPRA1 AXL TGFBR1 GPBAR1 ILF3 PPP1R3A FFAR3 SYVN1 RNF223 TRIM72 GPR85 IKBKE SIX6 SYTL3 PAAF1 NPBWR2 ADORA2B FPR3 USP11 PMPCB DUSP4 ADORA2A PTH1R TRAF5 OLIG3 GHSR FFAR1 ADRA2B MASP2 KDM2B MPND AGTR1 SMO THNSL1 MAP3K11 NTSR2 AQP9 GSK3A SPINK1 RFFL UBE2I CXCR3 TSSK3 ADGRB3 P2RY12 GPR61 OR1A1 ADGRG7 PRICKLE3 MLLT1 AQP1 DZIP3 JAK1 GPR153 CHRM4 VIPR2 P2RY2 KLK4 PJA2 HCAR1 TF RAD21 FBXL13 S1PR3 HTR1F FZD8 CACNA1F PVR OXER1 CNR2 GPR34 GABPB1 ADGRV1 JOSD1 PHPT1 FBXL5 ZBTB38 NUP98 MRGPRE UBE2Q1 NMUR2 ADGRA1 CMKLR2 IL1RAPL1 OXGR1 PXYLP1 GNAT2 OTUB1 GABRP GALR2 AFF4 ADGRB2 TAAR8 CCR7 BCS1L AK5 BIRC3 TBK1 CHKB ADGRD1 RXFP1 DRD4 MARK3 ADGRG3 PLK5 GRK3 C5AR2 HTR2A GPR162 RLF PPIL2 CBLL2 HECW2 EDNRA EHF GABBR2 CRHR1 ADGRF5 TEX30 ASB15 PRSS41 NPY1R CLDN16 MYLIP VENTX TLR1 HTR2B RNF186 CASR GRM5 USP47 NPR3 FBXL18 GPR35 MC1R HTR6 USP5 GPR160 CAPN7 P2RY13 MUTYH RNF144A SDR9C7 NUDT15 PREPL ACVR2B PIM1 TWF2 TRAF7 GPR183 GPR141 TMF1 BDKRB2 CAPN8 GPR52 LONRF1 TRIM25 ACKR2 GPR12 TRIM10 S1PR4 RNF144B GPR152 AHCTF1 ACOT6 LPAR5 SIGMAR1 DGKB SLC2A1 TRIM16 LGR6 E2F8 PIP5K1B ASB7 TSHR ADRA1A HUNK MLLT10 LACTB BPTF FBXO30 NME3 NHLH1 LGR5 RFX1 GPR22 TRIM68 SORCS1 PIGF TCF21 PRKAR1A C5AR1 ADGRL1 P2RY14 PTH2R ADGRA3 FZD4 NME1 ADORA1 CXCR4 PTGFR CELSR3 FASTKD1 POMK LANCL1 HIPK4 GPR119 HTR3B PRKX PTGDR NFKBIZ HRH3 RHO MPP7 PKIB OPRD1 AGTR2 DRD3 PHF20L1 GPR17 ADGRE3 BARX1 FZD6 USP31 TNK2 CHRNA10 EPHA7 PIK3R2 RHBDF2 PHF2 ZNF560 LPAR4 GPR65 RBP4 GPRC5C GPR87 P2RY10 ZIC5 SUCNR1 TAAR9 RNF11 HIPK1 MPP2 CCR1 GRK1 PI4K2B F12 KLK11 AREL1 TTYH1 GPR3 RRH ZFP36 BPHL HERC4 LTB4R2 CELSR2 HCRTR1 SSTR2

Column: 41598_2023_48361_MOESM1_ESM.docx-2-Target
Caption: Our prior work has shown that GLUT**1**  Supplementary Information 1
Genes (13): RNF144B FBXL5 MLLT1 PRKX PVR CUL4A GABPB1 NUP98 HERC4 SLC2A1 FZD6 YBX1 USP47
